Paper: PMC5593630
Source: Rummagene, which extracts columns of genes from supplementary tables. Genes are given as human symbols even where the study used another organism, and not in the table's order.

Column: oncotarget-08-57121-s003.xlsx-B_cell-symbol
Caption: the final signatures we took the top 100 predicted marker genes for each category (**Supplementary Table 2**)
Genes (100): MEF2C, SLC38A1, HLA-DPA1, HLA-DRB1, RASGRP3, HLA-DMA, CBFA2T3, CDCA7L, NIBAN3, HLA-DQB1, FCRL2, SETBP1, TRAF5, SEL1L3, FCMR, EBF1, PDLIM1, FCRL1, PTPRCAP, TCL1A, ADAM28, P2RY10, HLA-DOB, ABCB4, STRBP, CD22, PKIG, PNOC, GEN1, CD180, ZCCHC7, BACH2, EAF2, JCHAIN, MACROD2, TCF4, CD19, CR2, RRAS2, CD79A, GPR18, POU2AF1, PAICS, TMEM156, RUBCNL, BLNK, CD83, BLK, IRAG2, SWAP70, RRM2, PRKD3, CD72, ABLIM1, BCL11A, HLA-DPB1, HLA-DRA, BANK1, GOLGA8B, TNFRSF17, VPREB3, DTX1, TPD52, PLEKHG1, FCRLA, CPNE5, FCRL5, SPIB, CCR6, TSPAN13, RALGPS2, BEND4, E2F5, P2RX5, KBTBD8, USP6NL, H4C3, CENPM, NOC3L, BTLA, RHOH, NLRC3, NUP88, STAP1, CD79B, IRF8, KLHL14, CXXC5, DNAJC10, CD24, MZB1, SIDT1, CCNB1IP1, CDCA7, TLR10, MS4A1, ELL3, PIK3C2B, CD37, HLA-DMB

Column: oncotarget-08-57121-s003.xlsx-CTL-symbol
Caption: the final signatures we took the top 100 predicted marker genes for each category (**Supplementary Table 2**)
Genes (100): SRP14, RABGAP1L, RPS11, DDIT4, CD8B, CCL5, CD160, RAB37, PRF1, IFNG, RPL27, SH2D2A, FGFBP2, RPL14, KLF2, TBX21, CD2, PLAAT4, LAG3, HLA-A, ARHGAP45, B3GAT1, HLA-C, TSC22D3, SLA2, MYBL1, NCALD, HBA2, TGFBR3, GNLY, UBB, DLG5, RPL37, NLRC3, PF4, KLRF1, CX3CR1, NKG7, DGKZ, ACTG1, CEP78, JAKMIP1, ABCB1, RPL24, HLA-F, GZMA, CACNA2D2, SRSF5, RPL19, RPS4Y1, B2M, PARK7, LGR6, KLRD1, APOBEC3G, SPON2, PSMB9, RPS2, CD3D, MYL6, IFI6, EIF1AY, USP9Y, CST7, ADGRG1, HOPX, GZMM, TTC38, NUCB2, HBB, RPS6, CD244, RPS4X, HNRNPA1, TOGARAM2, AKR1C3, TPT1, CMC1, CD8A, FAU, PPP2R2B, RPL5, FKBP11, DDX3Y, GZMB, GZMH, EOMES, KLRB1, CLIC3, KLRC3, CD3G, IL2RB, PTGDR, PTMA, UTY, KLRK1, CTSW, PRSS23, RPL37A, IL18RAP

Column: oncotarget-08-57121-s003.xlsx-Th1-symbol
Caption: the final signatures we took the top 100 predicted marker genes for each category (**Supplementary Table 2**)
Genes (100): WHAMM, PTPRM, SP140, CDC25B, HERC5, TRAT1, MLLT11, GATA3, ZNHIT6, IFI44L, GIMAP5, NELL2, APOL3, ABLIM1, TESPA1, TSPAN5, IFI44, GBP5, SIRPG, CLEC2D, IL7R, RORA, PLD6, RSAD2, LAT, NOG, SKAP1, INPP4B, MRFAP1L1, GPR171, LY9, EXOSC8, HERC6, HLA-DPB1, ESYT1, BTN3A3, NOP14, THEM4, MAL, ATF7IP2, ICOS, RTL6, PRKCQ, DDB2, RCN1, EOMES, NLRC5, LBH, STAT4, PLAAT4, DPP4, FLVCR1, PRKCH, GIMAP7, ENO2, ITK, TRAF5, CD96, THEMIS, IDO1, GIMAP6, RPL14, TBC1D4, GZMA, S1PR1, EEIG1, RASGRP1, PSMC3IP, CRIP1, NUB1, TCF7, GBP2, GPR183, TMEM200B, HLA-A, CD2, NSUN6, IL32, MYB, ACKR3, NLRC3, BCL11B, OPTN, PARP12, CD3D, DUSP4, PASK, UBASH3A, MSMO1, TBC1D2B, OCIAD2, CD3G, ZNF764, LCP2, GBP4, SHQ1, JAKMIP1, STAMBPL1, PUS7, LAMP3

Column: oncotarget-08-57121-s003.xlsx-Th2-symbol
Caption: the final signatures we took the top 100 predicted marker genes for each category (**Supplementary Table 2**)
Genes (100): DLG5, S1PR1, ST8SIA1, ZNF662, UBASH3A, DRC2, THEM4, NAP1L3, GZMA, KIF3A, GCSAM, ITK, LYSMD1, PRSS33, FANK1, GIMAP6, TCEA3, TRAT1, AS3MT, TAF8, UNC5CL, TBC1D4, SIRPG, PRKCQ, ANK3, DFFB, SLA2, FBLN7, PPP2R2B, TGFBR3, GATA3, RNF144A, GIMAP5, ZNF248, TRAF5, TMEM204, NLRC3, RORA, RNF125, GPRASP2, TIGIT, DDX6, NAP1L2, TESPA1, HTR2B, MAGEE1, FAM184B, EOMES, SCML4, CD3G, CD96, PSMC3IP, NOG, TC2N, PLD6, FLVCR1, TSPAN5, NEIL2, MAL, NSUN6, LEF1, TCF7, PASK, PAQR7, INPP4B, FAM171A1, TRPV1, GPR146, CD3D, ICOS, ACACB, DPP4, KRT1, NEFL, ZNF675, GIMAP7, SKAP1, ODF2L, ZNF365, RNF175, RAB37, NME9, PLAAT4, JAKMIP1, NELL2, ABLIM1, GPR171, IL32, CD2, GSDMB, LBH, THEMIS, ENO2, RTKN2, BCL11B, TMEM200B, MYB, CCR8, TMEM116, STAMBPL1
